Paper: PMC9405636
Source: Rummagene, which extracts columns of genes from supplementary tables. Genes are given as human symbols even where the study used another organism, and not in the table's order.

Column: brainsci-12-01012.nxml--Biomarker
Caption: The association of H6PD with biomarkers of dendritic cells in GBM is summarized in **Table 1**  Correlation between biomarkers of dendritic cells and H6PD in GBMTHBDCLEC9ACD8aBATF3XCR1CD1cCD172a/SIRPACD303CD304/NRP1CD1aHLA-DPB1HLA-DQB1HLA-DRAHLA-DPA1CD11c/ITGAX
Genes (9): HLA-DQB1, CLEC9A, THBD, CLEC4C, BATF3, HLA-DRA, HLA-DPB1, HLA-DPA1, XCR1
